Gene lists read by software from the paper's tables and supplementary files (Rummagene). Names were converted to human gene symbols, whatever the organism studied; row order is not kept.

Genes (6): CXCR4 DYNLL1 HPR PGK2 PHYHIP PLOD2
Column: fgene-12-615834.nxml--Var
Caption: and CXCR4 significantly associated with GC prognosis were identified using the stepwise regression method (**Table 2**)  The HR of six genesDYNLL1PLOD2PHYHIPHPRPGK2CXCR4

Genes (522): ABL1 ACBD5 ACIN1 ACKR3 ACTRT1 ADAMTS7 AKR1E2 ALKBH5 ALPK1 AMBRA1 ANXA5 ANXA7 APOL1 ARNT ARSA ARSB ASB2 ATF4 ATF6 ATG10 ATG101 ATG12 ATG13 ATG14 ATG16L1 ATG16L2 ATG2A ATG2B ATG3 ATG4A ATG4B ATG4C ATG4D ATG5 ATG7 ATG9A ATG9B ATIC ATP13A2 ATP1B1 ATP5IF1 BAG1 BAG3 BAK1 BAX BCL2 BCL2L1 BECN1 BECN2 BID BIRC5 BIRC6 BLOC1S1 BNIP1 BNIP3 BNIP3L BOC C1orf210 C5 C9orf72 CA7 CALCB CALCOCO2 CAMKK2 CANX CAPN1 CAPN10 CAPN2 CAPNS1 CAPS CASP1 CASP3 CASP4 CASP8 CCL2 CCR2 CD163L1 CD46 CD93 CDC37 CDKN1A CDKN1B CDKN2A CFLAR CHAF1B CHMP2A CHMP2B CHMP3 CHMP4A CHMP4B CHMP4C CHMP6 CHST3 CISD2 CLDN7 CLEC16A CLN3 CLVS1 COX8A CPA3 CRNKL1 CSPG5 CTSA CTSB CTSD CTSL CX3CL1 CXCR4 DAP DAPK1 DAPK2 DDIT3 DIRAS3 DKKL1 DLC1 DNAAF2 DNAJB1 DNAJB9 DPF3 DRAM1 DRAM2 DYNLL1 DYNLL2 DZANK1 EDEM1 EEF2 EEF2K EGFR EI24 EIF2AK2 EIF2AK3 EIF2S1 EIF4EBP1 EIF4G1 ELAPOR1 EMC6 EPG5 EPM2A ERBB2 ERN1 ERO1A EVA1A EVA1B FABP1 FADD FAM131B FAM13B FANCC FANCF FANCL FAS FBXO7 FCGR3B FGF14 FGF7 FGFBP1 FIS1 FKBP1A FKBP1B FNBP1L FOS FOXO1 FOXO3 FUNDC1 FUNDC2 FXR2 GAA GABARAP GABARAPL1 GABARAPL2 GABRA5 GAPDH GDF5 GMIP GNAI3 GOPC GRID1 GRID2 H3C1 H3C10 H3C11 H3C12 H3C2 H3C3 H3C4 H3C6 H3C7 H3C8 HAP1 HAPLN1 HCAR1 HDAC1 HDAC6 HGS HIF1A HILPDA HK2 HMGB1 HPR HSF2BP HSP90AA1 HSP90AB1 HSPA5 HSPA8 HSPB8 IFI16 IFNG IHO1 IKBKB IKBKE IL24 ILRUN IPPK IRGM IST1 ITGA3 ITGA6 ITGB1 ITGB4 ITPKC ITPR1 KCNK3 KCNQ1 KIAA1549L KIF5B KLHL24 KRCC1 KRT15 KRT73 LAMP1 LAMP2 LAMTOR1 LAMTOR2 LAMTOR3 LAMTOR4 LAMTOR5 LARP1B LENG9 LGALS8 LIX1 LIX1L LMCD1 LRRK2 LRSAM1 LSM4 MAP1A MAP1LC3A MAP1LC3B MAP1LC3B2 MAP1LC3C MAP1S MAP2K1 MAP2K7 MAP3K12 MAPK1 MAPK3 MAPK8 MAPK8IP1 MAPK9 MARK2 MBD5 MBTPS2 MDH1 MEX3C MFN1 MFN2 MLST8 MRPS10 MRPS2 MSTN MTERF3 MTMR14 MTMR3 MTOR MTSS1 MVB12A MYC MYH11 MYLK MYOM1 NAF1 NAMPT NBR1 NCKAP1 NDUFB9 NEFM NFE2L2 NFKB1 NHLRC1 NKX2-3 NLRC4 NME2 NPC1 NR2C2 NRBF2 NRG1 NRG2 NRG3 NTHL1 NUP93 OBSCN OPTN P2RX5 P4HB PACS2 PARK7 PARP1 PDK1 PDK4 PEA15 PELP1 PEX13 PEX14 PEX3 PFKP PGK2 PHF23 PHYHIP PI4K2A PIK3C3 PIK3CA PIK3CB PIK3R4 PINK1 PLEKHM1 PLOD2 PNPO PPARGC1A PPP1R15A PPY PRKAA1 PRKAA2 PRKAB1 PRKAB2 PRKAG1 PRKAG2 PRKAG3 PRKAR1A PRKCD PRKCQ PRKD2 PRKG1 PRKN PSEN1 PTEN PTK6 PTPN22 RAB11A RAB12 RAB1A RAB23 RAB24 RAB33B RAB5A RAB7A RAC1 RACK1 RAF1 RB1 RB1CC1 RBIS RBM18 REEP2 RELA REP15 RETREG1 RFWD3 RGS19 RHEB RIMS3 RNF185 RNF41 RPS27A RPS6KB1 RPTOR RRAGA RRAGB RRAGC RRAGD RUBCN S100A8 S100A9 SAR1A SCN1A SERPINA1 SERPINB10 SESN2 SFRP4 SH3GLB1 SIRT1 SIRT2 SLC1A3 SLC1A4 SLC22A3 SLC25A19 SLC35B3 SLC35C1 SLC37A4 SLC6A1 SLCO1A2 SMURF1 SNAP29 SNAPIN SNF8 SNRPB SNRPB2 SNRPD1 SNRPF SNTG1 SNX14 SPATA18 SPHK1 SPNS1 SQSTM1 SRPX ST13 STAM STAM2 STAT2 STBD1 STK11 STK32A STOM STX12 STX17 SUPT20H SUPT3H TBC1D17 TBC1D25 TBC1D5 TBK1 TCIRG1 TEAD4 TECPR1 TECPR2 TEX38 TFEB TIGAR TM9SF1 TMBIM6 TMEM203 TMEM208 TMEM39A TMEM39B TMEM59 TMEM74 TNFSF10 TNIK TOLLIP TOMM20 TOMM22 TOMM40 TOMM5 TOMM6 TOMM7 TOMM70 TP53 TP53INP1 TP53INP2 TP63 TP73 TRAPPC8 TREM1 TRIM17 TRIM5 TSC1 TSC2 TSG101 TUSC1 TXLNA UBA52 UBB UBC UBQLN1 UBQLN2 UBQLN4 ULK1 ULK2 ULK3 USP10 USP13 USP30 UVRAG VAMP3 VAMP7 VAMP8 VDAC1 VEGFA VIPAS39 VMP1 VPS11 VPS16 VPS18 VPS25 VPS28 VPS33A VPS33B VPS36 VPS37A VPS37B VPS37C VPS37D VPS39 VPS41 VPS4A VPS4B VTA1 VTI1A VTI1B WDFY3 WDR45 WDR45B WIPI1 WIPI2 XBP1 YIPF1 ZCCHC17 ZFYVE1 ZKSCAN3 ZNF189 ZNF593 ZNF681
Column: Table_1.xlsx-Sheet1-RAB1B
Caption: Click here for additional data file

Paper: PMC7938863
